Paper: PMC6209616
Source: Rummagene, which extracts columns of genes from supplementary tables. Genes are given as human symbols even where the study used another organism, and not in the table's order.

Column: LIO2-3-337.nxml--Gene
Caption: oligo–dT primers. Real time qPCR was performed using gene specific primers as indicated (Table **II**)  Primer Sequences Used for RT–qPCRRPOEZH2RING1ARING1BCBX2CBX4CBX6CBX7CBX8BMI1MEL–18PHC1PHC2PHC3
Genes (12): BMI1, CBX2, CBX4, CBX6, CBX7, CBX8, EZH2, PHC1, PHC2, PHC3, RING1, RNF2
